Paper: PMC10257194 (part 1 of 2)
Gene lists read by software from the paper's tables and supplementary files (Rummagene). Names were converted to human gene symbols, whatever the organism studied; row order is not kept.

Column: mmc7.docx-0-Genes
Caption: Multimedia component 7
Genes (13): ORM2 HPX HP APOA1 C3 FGG ALB TF VPS13A FGB DOCK8 SERPINA1 FGA

Column: mmc7.docx-1-Genes
Caption: Multimedia component 7
Genes (20): APOB APOA1 TUBA1B THBS1 APOC1 PRSS1 PF4 CLEC3B PF4V1 TPM3 APOC4 KNG1 SAA4 PIK3AP1 ACTBL2 TLN1 APOA2 FLNA ACTB APOE

Column: mmc6.xlsx-Sheet3-PG_Genes
Caption: Multimedia component 6
Genes (464): CASP9 KRT1 ALDOA PPIA MOB3C STAMBP CAMP EXOC6 UBL4A CNOT7 CLTC MGP MED30 KRT78 DDT POTEJ CLPTM1 RILP RAB3GAP1 RELN RBCK1 MMRN2 DAPP1 CC2D1B MARCKS COPB2 IGF1 ECM2 COPA SAR1A PGLS GAK YWHAE RNASE4 ABHD14B IGFBP5 AKAP13 ACSL1 RPIA CHORDC1 MTHFD1 SERPING1 SHBG LRG1 PHKB ARFGEF1 SMS PGK1 RRBP1 APOL1 TMCC2 KPRP CDH5 CLEC3B GALK2 PDXP CNOT9 RPL31 ICAM3 KRT13 TIMP1 PDXDC1 HHIP NDST1 IKBKG SRGN RPLP0 PHKG2 RPS9 APOM SCRN1 C3 PCBP3 RPS13 LECT2 ITIH1 AIP ANKRD10 NME2 TIMM9 CSRP1 TGFBI PPP2R2D SRP72 CPB2 PMM2 EIF2D C4A SIAE ABCF1 YWHAZ HTRA1 PON1 ACTG1 CEMIP GNG7 SELL CNBP TTC1 NSFL1C RPL12 GOLGB1 LST1 STAM2 APOC1 TUBA1C COTL1 CD99 BLOC1S4 BLTP3A SYNRG RPS18 RNF170 F13B FNBP1L PCYOX1 PRKAG1 APOA1 TNPO1 ACO1 SCARF1 GSS ARMC8 PDLIM5 PCBP1 SFRP4 TMED5 SNF8 ACTA2 ITPA PRPS1 LMAN2 KRT10 ARL15 FRMD8 YBX1 PLA2G12B CFD RABGAP1 PCSK9 CD63 SH2B3 HSPB1 PNP TALDO1 SYNGR2 ANTXR1 SCAMP3 PARK7 ANXA4 RUNDC3A IGFBP7 SOS1 UNC45A TPP1 RPL22 CCL21 OGA ADH4 PSMD9 ITIH2 RALBP1 KRAS RAB3GAP2 GATD1 COG6 PTPN18 ARRDC1 S100A4 YWHAH LDHA DOCK8 RABGEF1 RANBP1 HEXB APLP2 SYK RACK1 F12 KRTDAP SMDT1 GAS2L1 CNOT1 ARMC6 SKIC3 GPX3 PLCB2 RELCH PCBP2 DCD BCL2L13 ARSA LDHB MAP4 EIF5A PPID LAT2 ZNRD2 ARPC5 NEK7 ANXA5 BASP1 RPL18 OAF RPS10 PTDSS1 HNRNPA1 NAT1 LSM12 UBE2V2 TAMM41 UPF1 LYSMD3 PRUNE1 NEK9 PRKAB2 SULT1A1 IDH1 CDH1 IGFALS PRDX4 LPP TMEM87B UBAP1 ARFGAP1 TPM2 RPL7 SERPINA3 HDAC6 CHAD PGM1 CSE1L BICD2 COL18A1 REEP5 ABI2 TPI1 SQSTM1 ZC3HAV1L TPM4 PMVK ARFGEF2 WDR91 GOLIM4 GALK1 APP TAGLN2 GSPT2 YOD1 EIF2B4 FKBP1A IMPA1 KALRN CDV3 RPS6 APEX1 HP ANG CMIP LCN1 ZFAND1 OSTF1 GYG1 SOD1 UBE2N SF3B4 PON3 TMSB4X RAB34 TPM1 HRG SPINK5 EIF3E NUDT5 RPS16 CA2 ARPP19 SH3BGRL SKIC2 NF2 FCN3 DSG1 BMP2K PRAF2 KRT80 RNF31 SPARC PF4V1 CNDP2 ATG5 TMEM263 S100A8 PCDH12 CXCL12 DUSP23 FKBP15 AP3B1 SEC14L5 VCPIP1 ABHD12 GPLD1 PYCR2 INHBE SVEP1 CDC42 RPL15 CMPK1 PDCD4 STX12 HNRNPK C1S PSAP CPEB2 MCTP2 SERPIND1 EFL1 ACTB DNAJC1 SNCA MIA2 SPON1 PTPN7 BANF1 TRIOBP PFN1 SFRP2 UFC1 UROD SAA4 IFITM3 GRB10 SERPINA1 ATPAF1 IHH ADAM17 EEF2 ITPRID2 UBAP2L ANXA7 FKBP11 PDGFB RPS12 PGAM1 RNASE1 PEBP1 PGM2 PLAT ARFGAP3 LY75 CAMK2G TYMP MDH1 HGFAC ASPN ADSS2 RUVBL2 AARS1 USP4 SERPINA5 PTP4A2 TRADD DGKZ GDI2 XPNPEP1 SERPINE1 HGS PTPN1 IGFBP3 STXBP5 PROC ARAP1 TKFC OLFML3 ALAD UBE2V1 SH3BGRL3 VPS51 ACSS2 XRN1 PTCD3 MTMR14 APOA5 FKBP5 RPL4 FES CASS4 VPS8 ITIH3 ARHGDIA APOH HEXIM1 LASP1 NDUFB3 CD2AP RNH1 APOC4 RTCB APOA2 CDKN1A KRT2 CNIH4 PPM1F NPNT COMMD8 ATG12 VPS16 NUTF2 STRIP1 CRIP1 ARCN1 UBXN1 TARDBP LPL RARRES2 LIPA TRAFD1 APOE DOK1 LSM4 GMFG A2M ACAP1 PPP1R12C C1orf56 C1R WBP2 BCHE BTF3 DPP4 GLB1 WDR26 COPB1 RTN3 NOTUM MARVELD1 RPS4X PF4 RBPMS2 HNRNPH1 FASN GPI CDC16 GMPR KRT71 DSC3 PPCS RUVBL1 DGKQ GCC2 PCOLCE2 MACF1 GC C19orf33 MINPP1 BAG6 ZYX RPS5 F7 RABEP1 ANTXR2 ICAM1 JAK3 PKM SRM

Column: mmc6.xlsx-Sheet3-DOWN
Caption: Multimedia component 6
Genes (184): PNP DDT APOH PCSK9 GPLD1 IHH UFC1 PSAP ANTXR2 PTCD3 SCRN1 PGM1 PCDH12 SERPINE1 TYMP MARCKS ICAM1 APOL1 HRG SFRP4 ANTXR1 ANXA5 SFRP2 MGP PRPS1 MED30 APLP2 NME2 ALDOA IDH1 SRGN ANXA7 XPNPEP1 TMSB4X CNDP2 ACTA2 IMPA1 APOC1 INHBE COTL1 SULT1A1 PLA2G12B APOA2 S100A4 TPM1 UBE2N IGFBP5 GNG7 TAMM41 PGLS POTEJ ACTB F7 ECM2 SMDT1 TPM4 CEMIP CHAD HGFAC RUNDC3A UBE2V2 ACTG1 SERPINA5 ADH4 LPL GLB1 PPIA IGF1 CXCL12 APOC4 PPCS YWHAH STAMBP CRIP1 PCYOX1 APOM NSFL1C ARSA GDI2 RPIA ASPN FCN3 CLEC3B PON1 IGFBP3 WBP2 LIPA IGFALS ARHGDIA ALAD HHIP NUTF2 TIMP1 HTRA1 PGAM1 NPNT NDUFB3 ANG F12 ABI2 SPON1 SPARC ACSL1 MINPP1 APOE NF2 PLAT ANXA4 MDH1 TAGLN2 SELL NUDT5 NOTUM DPP4 LDHB PMM2 LMAN2 CD99 GPI CCL21 SIAE APOA5 CAMP NDST1 RNASE4 YWHAZ OLFML3 C1orf56 TGFBI PCOLCE2 IGFBP7 CNOT7 MMRN2 TALDO1 PON3 PARK7 PPM1F TPP1 CD63 ARPC5 CDH1 BASP1 PKM RTN3 LECT2 SH3BGRL3 SPINK5 RNASE1 GYG1 GSS APP APOA1 CDC42 GMPR SAA4 HEXB PEBP1 CA2 PPP1R12C RARRES2 TPI1 COL18A1 TKFC PROC PGM2 UBE2V1 DSC3 CFD KRTDAP PFN1 TPM2 DCD SYNGR2 SOD1 FKBP1A REEP5 UROD SH3BGRL LDHA EIF2B4 PGK1 BLTP3A SERPING1 YWHAE

Column: mmc6.xlsx-Sheet3-UP
Caption: Multimedia component 6
Genes (280): GAS2L1 ZFAND1 SAR1A RPL7 KRT80 ITPRID2 TRIOBP ARCN1 BCHE SYK SHBG PDXP NAT1 RPS6 F13B RILP ARRDC1 PRUNE1 GOLIM4 RRBP1 CAMK2G TIMM9 PTPN7 VPS16 MACF1 ARFGEF1 PRAF2 PF4V1 RABEP1 C4A TMED5 SERPINA1 DNAJC1 PPID RPS10 CNOT1 RALBP1 RTCB RNH1 SYNRG RAB3GAP2 KRT71 RNF170 ARPP19 PDGFB S100A8 PYCR2 STXBP5 PLCB2 CMIP UNC45A GRB10 LCN1 SCAMP3 RPS5 ARL15 GALK1 MTHFD1 LST1 GOLGB1 PMVK ZNRD2 MTMR14 MAP4 SRM BAG6 OSTF1 YOD1 NEK9 GALK2 BTF3 FKBP15 CNIH4 BCL2L13 EIF5A PTPN1 VCPIP1 CD2AP RELCH SMS HEXIM1 ACO1 DUSP23 SF3B4 HSPB1 ABHD12 TUBA1C COPB2 IKBKG RPLP0 COPA TARDBP SOS1 ITPA MOB3C FES TMEM263 ARFGAP3 ITIH2 PF4 VPS51 PRDX4 PDLIM5 RPS4X SQSTM1 RPL31 TRAFD1 PTDSS1 RPL4 DGKZ MIA2 C1R SNCA CHORDC1 UBL4A HNRNPK ABCF1 SKIC3 CDH5 PCBP2 VPS8 HNRNPH1 BMP2K ARFGAP1 RPL18 RBCK1 SKIC2 PCBP3 CDC16 KPRP PSMD9 FKBP5 DOCK8 RNF31 LPP HP ATPAF1 ITIH3 ARFGEF2 RPS13 STAM2 HNRNPA1 PRKAG1 SVEP1 LSM12 DSG1 ITIH1 RPS9 SRP72 ZC3HAV1L HDAC6 SNF8 RPS12 KRAS NEK7 PTP4A2 UBAP2L IFITM3 STRIP1 COG6 GMFG ICAM3 PCBP1 CPEB2 RPL12 SERPINA3 BLOC1S4 ARAP1 ZYX JAK3 CSE1L YBX1 DOK1 UPF1 UBXN1 LY75 GPX3 KRT10 CPB2 CLPTM1 RABGEF1 XRN1 KRT78 LSM4 SEC14L5 FKBP11 GSPT2 PTPN18 ABHD14B AIP MARVELD1 RACK1 EEF2 LAT2 SERPIND1 RAB3GAP1 GATD1 KRT1 CNBP PPP2R2D ATG12 CMPK1 PDXDC1 ANKRD10 EIF2D PDCD4 MCTP2 GCC2 C1S EIF3E RPS18 HGS RPS16 EFL1 STX12 TTC1 TRADD CASP9 DGKQ AARS1 RAB34 LRG1 ADSS2 APEX1 FNBP1L ATG5 A2M C3 WDR91 ARMC6 BICD2 AP3B1 CSRP1 EXOC6 ADAM17 PHKB RANBP1 GC ACAP1 BANF1 CASS4 RUVBL2 SH2B3 PHKG2 KRT13 LASP1 CNOT9 WDR26 C19orf33 RABGAP1 COMMD8 CC2D1B RUVBL1 TMCC2 COPB1 KALRN FRMD8 CLTC CDKN1A RELN ARMC8 AKAP13 RPL15 CDV3 LYSMD3 DAPP1 RBPMS2 TNPO1 FASN TMEM87B SCARF1 USP4 PRKAB2 OGA KRT2 OAF GAK ACSS2 UBAP1 RPL22

Column: mmc6.xlsx-Sheet4-PG_Genes
Caption: Multimedia component 6
Genes (113): RPS10 LDHB YWHAE ATPAF1 PFN1 RNASE1 CNDP2 TYMP SH3BGRL3 C1R SOD1 PCBP2 CSE1L ACTB ITIH3 ACTA2 PGM1 ITIH1 RPS13 PGK1 SERPINE1 PON1 CDH5 ANG CMPK1 TPI1 INHBE LECT2 APOL1 CFD SRGN RPS16 APP YWHAZ HGFAC PPIA CD63 C3 GDI2 NOTUM GMPR XPNPEP1 ANTXR1 TIMP1 GC RNF170 KRTDAP PLCB2 YWHAH TALDO1 TKFC PGM2 POTEJ FASN C4A PTCD3 CCL21 PGLS ARCN1 PLAT SPARC CAMP RNASE4 PPCS LCN1 RPS4X TMED5 ACTG1 APEX1 MDH1 EIF5A WBP2 RILP TPM2 IDH1 CC2D1B PKM C1S ANXA7 SRP72 DDT GPX3 PARK7 CDC42 CSRP1 LRG1 HHIP GPI EEF2 RNH1 SERPIND1 ANXA5 GNG7 ARHGDIA RPS6 ARMC6 HP PGAM1 ANTXR2 DSC3 SYK ARFGEF2 JAK3 SH3BGRL GYG1 TPM4 UROD A2M TPM1 F13B RPL12 APOA5 ITIH2

Column: mmc1.xlsx-Sheet3-PG_Genes
Caption: Multimedia component 1
Genes (2463): HARS1 RIPOR3 RAP1GDS1 NAA15 GFM2 ADAM10 S100A4 PRKD2 TMPPE SCAMP3 PPP2R1A SERPINA7 UBAP2L EIF5 OPTN UBE2N RPS21 TRAM1 PEX11B LAT TIPRL ANXA7 CMPK1 COPS5 PSMD12 ANKS1A VDAC1 EIF3E MCTS1 TRIP10 DERA PPBP VPS4B DCXR ACSL5 TOMM40 LRRFIP2 VAPA SLAIN2 HECTD4 ACAD9 TM9SF3 RNF213 PPIF BID JAK1 ATP5ME RUVBL1 AP1M1 SND1 HSD17B12 CCN2 ESYT2 ALDOA UBXN4 TMED9 ATP6V0A1 ECH1 NDUFA8 STON2 TIPE2 BCR F2R DYNLRB1 XPNPEP1 F10 CDC42 WASF3 GPLD1 NID1 NFKB2 ATIC TMEM165 MMRN1 KNG1 OIT3 TWF2 CHMP1A ORM2 PLA2G4A SFXN1 CASS4 STX4 HSDL1 CD226 RAB30 ARAP1 RGS18 RHOF LCP1 FKBP1A ACSL3 LIPA PFKP IL6ST VARS1 KRT6A APOD NHEJ1 AP3B1 RAB14 ITPR2 GLRX3 PIP4K2A LAP3 FH NIPSNAP2 RNH1 LYPLA2 PON3 MT-CO2 GPX1 RAN GALE ZNF185 TBC1D5 COMP KPNA4 F13A1 TARDBP GNAI3 PTGIR PTPRC PPP6R2 LIMD2 DUT MDH2 RABEP2 ZNFX1 CRKL CALU DIABLO MGLL FRY PITRM1 IMPA1 EML3 ARPC3 IGBP1 AIP CASP3 CAST BCS1L CCL18 NDUFS8 RRAS HACD3 DOK1 FAM241A HFE SOD1 LRRC47 DERL1 PLCB2 STT3B ACSL4 LYN PCCB AP3D1 TUBB1 DNAJC3 DNASE1L1 MAP3K5 ACOX1 LAMB2 NAPA SCPEP1 DAB2 AIFM1 ATAD3A SAR1A STT3A TMX3 DUSP23 ARK2N ITGAV CAPNS1 SMAP1 ACAA2 NMT1 SLC2A3 RBPMS2 CSTA REXO2 SNX5 CTPS1 SLC9A1 ARHGAP10 NSDHL LSM3 IRAG2 TBCA PPCS HGFAC TMEM97 MBLAC2 STRN HSPG2 RASA3 RTN3 CALD1 INPP5A TXNDC5 PRDX3 PSMD14 SEC23A HSD17B11 APOOL ACTR10 PDE3A DNM1L KRTCAP2 EXOC3L2 TJAP1 EIF4A2 CAMK1 ISOC1 M6PR PSMD13 TMBIM1 HMOX2 RALA PIP5K1C PRRC2C NDUFA13 SORT1 COPG1 MAP3K7 CCDC9B CDS2 GPI HPX WDR37 QDPR NDUFA5 STK26 ACO2 ATP6AP1 FERMT3 DHRS7 ACAD8 ELOC GNAQ MOB3C UNC45A RIT1 CDC42BPB CDC50A VAMP8 ATP5F1C RHOC CLIC4 CTBP1 PRKCB PRKAR2B MSRA LBP CYB5R1 VPS28 EXOC3 EIF3J ALG5 PECAM1 GSTK1 TUBB LRG1 DNAJA2 AMPD2 SFXN3 CARMIL1 FAM107B TSTD1 CYC1 LIMS1 PDZD8 VCL RABIF RBCK1 COQ9 MAPRE1 S100A9 TBC1D22A PLXNB2 CHMP4B ST3GAL6 CRIP1 DARS1 RPS12 DIAPH1 CRYZ FAF2 SPTBN1 HSPB1 EMD OCRL GOLT1B CASP6 XPOT MCU ARPC5 NDUFB11 DNM1 HLA-A ATAD1 LAMTOR5 HEXA DOCK11 CYFIP1 TIMM50 FRMD4B SAMD14 MINDY1 BRK1 RMDN3 SERPINA10 PAICS F2 PON1 ABCE1 DNM3 CLASP1 TBXAS1 PTP4A2 LAGE3 UBE3C CYCS TALDO1 PACS1 NENF HMGCL EFNB1 GSPT2 THBS4 CSTB PPIA YWHAZ LRRC8D NFU1 TMEM258 DBI HIBCH ARFGEF1 VAMP5 ADH4 GOLGA2 TMEM94 PTGDS EIF4G2 DAZAP1 UPF2 AARS2 PRRC2A ARCN1 CAMK2G PSTPIP2 COX7A2 GLRX FLG2 MGST3 DLG1 SEL1L OTUB1 LRRC32 ACBD3 PMVK CHL1 CD99 WAS ZZEF1 KLC1 LMF1 UFL1 TUFM RHOA PGAM1 PEAR1 CBR1 UXS1 AZGP1 MICU1 TBXA2R PTGES2 ZYX SUCLG1 ZNF598 F13B ASMTL ATL3 PPA1 ACTN4 PTPN18 NECTIN2 CD38 PHB1 CD14 BLVRA JCHAIN NCKAP1 TPD52L2 RGCC PSMD5 SMTN ARFIP1 CHCHD3 TMEM167A ACOT13 KRAS EHD4 DNAJA1 RHEB WDR1 HDHD2 NT5C PSMF1 TRAF2 ILK ACOT9 SNCA PPP6R3 ABCC1 SCFD2 TRIOBP LAMP1 TUBG1 RAB1A TAOK3 IDH3B CAPZA1 ANXA11 TAB2 PLPBP TIMM10B DNAJC13 AKR7A2 CYB5B SSR4 STX11 ARHGEF12 UMPS GTPBP2 WDR44 DMTN C2CD2L SSR1 MICOS13 MTPN DCTD CLINT1 RNF11 FLOT2 SUB1 ACTR2 BTF3L4 UQCR11 PGLYRP2 PCK2 IGF2BP2 BNIP2 ATP8A1 HPCAL1 PA2G4 CSRP1 CETP CRACD ITGB1 DAAM1 PVR MRPL43 ARHGAP21 CSK HSPE1 ZFYVE19 STRN4 CDH1 STK39 PLA2G12B GCC1 METAP1 FCN2 SP100 PARK7 MAIP1 AHCYL1 ENOPH1 GPX3 KPNA6 BRI3BP SLC25A6 TKFC CLCN3 WASHC5 ARF4 FKBP15 MTMR12 PLP2 BDNF TOMM22 PI4KA C19orf33 PABPC1 FGA MTOR PLCG2 SLC27A3 BABAM1 EHD1 PPA2 PAWR COL6A2 PPP1R3E AFG3L2 CMIP HSD17B10 TUBA1C HNRNPA2B1 GATD1 HNRNPA3 USP9X CACYBP BACH1 C1orf116 LZIC YES1 FUT8 PPP1R12A NCSTN STK24 PGLS ROCK2 VSIR GGCT MARCKS CD82 ANTXR1 P2RX1 SPTLC1 NDUFA12 TSPO UBE2V1 SYK PPP1R7 HMGB1 ARRB1 ATG9A EIF5A TUBB3 ENDOD1 PTPRJ CCT7 BOLA2 PDGFC ALDH16A1 ZC3HAV1L INF2 SKAP2 GAS2L1 RDH11 PCSK6 GNB2 STIP1 ITGA2 PTGES3 PLAA KIDINS220 ITPR1 PPP1R12C VTN TMEM43 CTSD HSPA5 YARS1 TMEM63A PTPN1 LGALS1 ATP1B3 SUCLA2 SMAP2 TIMP1 PDCD10 NDUFV1 PRKCQ ATP13A1 DNAJC9 GMPPB OLFML3 SLC33A1 HBA1 ACTR1B AGPAT1 SMIM15 IGF1 CA1 IRS2 SCRN1 CAP1 PAFAH1B2 PKHD1L1 PRXL2B STOML2 RAB32 EML4 MBL2 PRAF2 LAMP2 ATP5PO PPM1A TMEM11 ADSS2 DECR1 RALGAPA2 SPTA1 PDLIM7 DAG1 LDHA CS ADD1 HSP90B1 SURF1 USP24 DLGAP4 ESD RAB6A NEMF BAG6 DENND2C PIK3CB BSG RELCH NOTUM GNAI2 SNX25 SH3BGRL ACADSB AP1B1 CLPTM1 TUBB4B ATP5MG GSR DAD1 TMED5 FARSB TBC1D23 FXN CUL3 SLMAP MAP2K3 CMTM5 HSPD1 EPRS1 MAN2A2 VIL1 IDH3G ITIH3 GP5 DNAJB6 CTSC TUBA1B RAB3GAP2 S100A14 ACSS1 UPF1 TUBAL3 RAB27A SLC6A4 DNAJC1 TGFB1 NDUFB8 RFLNB DLG3 TXN CHMP4A DDX3X FSTL1 TLN1 MFF LAMTOR1 OPHN1 TMED4 GORASP2 TIMM44 TOMM70 RALBP1 RNF13 TMEM175 MEMO1 TMSB4X MPV17 DOK2 MLEC ARAF MMAB COMT VAC14 OSTC TEC SLC25A24 PSMC6 CORO1B ABCF1 MRPS27 CPN1 MAPK1 ATE1 KIF2A SHOC2 MAPK1IP1L DNAJC16 DSG1 CSE1L DCTN3 A1BG C4A GP1BB COMMD9 RARS1 DGAT1 TMEM9 GLG1 LRRC7 FXR1 FAH PIK3R1 EIF4G1 PURA DBH ELOB PNP HYCC1 GNG5 WDFY1 SEC61G EXOC5 PLIN4 TMEM198 GUCY1B1 TAGLN2 PROC BICD2 MAN2C1 MFSD6 RAB18 ALDH1A1 ACP2 PRDX4 LDLRAP1 UQCRFS1 VTA1 C1QC CTNND1 MYCBP C1QA NDUFS2 VPS45 LRBA SERPINA5 ACTR1A AGT LMAN1 DYNC1I2 REEP3 KIAA0513 VAV1 CST3 TSN RAP1A PCOLCE2 BTN3A2 SMIM1 TUBA8 PNKD CLDN5 PCBP1 ETFA SKIC2 LONP1 FASN AMBP EIF4H PSMC1 TACC3 ALMS1 NUDT5 MYCBP2 HACL2 HBS1L MST1 GNG11 PSME1 CA2 COL6A3 ATP2A3 OTULIN APRT SCARF1 SERPINB6 TMED8 HYOU1 MYLK ANGPT1 FGD4 CFHR5 CAVIN2 MBNL1 UFC1 GIT1 ARHGAP45 RAB34 TBC1D10B PHB2 COL18A1 HABP2 MT-ND2 ASPH ATP1A1 USP14 PTDSS1 ARHGAP1 STAT5B EMC8 ECE1 GRB2 HBB RAB1B PDE5A CAD SAMM50 SH3GL1 EHBP1L1 PSMA3 NDUFB7 GMIP SLC27A4 CYLD BKGD PIK3R4 TLN2 EIF3F PFKM RNASE4 CHCHD4 SDHB MPP1 NRBP1 GRN TIMM9 FLOT1 HCLS1 ERBIN GCSAML DYRK1A C1R IKBKB DENR ETHE1 ADPGK PDGFD TMED7 DDOST CDC5L STXBP5 OGFRL1 CHORDC1 HECTD3 KRT5 C1S MRI1 DDB1 BET1 ACP1 CD55 COPZ1 EEF1B2 GOLIM4 PPP1R9B PCYOX1 NCK2 PON2 COPS2 FCN3 PGM2 SRPRA SIAE PPP2R5E ELMO1 LTF XRN1 AGTRAP ANXA3 PSMB3 MAOB DTYMK LANCL1 SPECC1 ABI1 ENO2 RUVBL2 CD40 GNG8 BPNT1 FASTKD5 SLC25A11 SERPINE1 ATP6V1E1 COX5A PACSIN2 CLEC2L RELA FKBP3 ABCB6 RTCA DLD GSTZ1 LDHB ITGA5 SEC22B LXN PLCB4 REEP5 HNRNPK G6PC3 ACTB NFX1 APOE RAB27B MACROD1 FHOD1 SELL ATP5PF ATP2B1 TAB1 EIF4A1 JAGN1 TOR1A NCKAP1L NEDD8 SLC4A2 APP MYH14 EIF3D CFL1 BANF1 PROSER2 ALDH6A1 ARHGAP4 PLEKHF2 AP1G1 LAMTOR3 BPIFB1 SERPINF2 ANK1 MYL9 PFKL ATP5PD MIF STAT5A SYNRG OPA1 VPS13A HTT RAB7A LGALS3BP TNPO2 C4B C2 RGS10 SLA2 FABP5 KTN1 MTHFD1 TAF15 MCCC1 PRDX5 ICAM1 PPP2R2A NDUFS5 CFHR3 SAA1 RAP1GAP2 DYNLL1 NAGK PGM2L1 NDUFA3 MAP1A PPP1CA SUSD1 RNF20 RALB STAT6 CMTM6 EIF4E TXNDC12 FRMPD1 RAB8A AP3M1 EPHX1 ATP11B GLB1 UTRN MAN1A1 PSMC4 RBX1 PI16 CCT8 PAPSS1 DNM2 PLS3 SLC35A3 GBF1 SKP1 GRK5 CLIC1 PAK2 CAMP ECI1 MAPK3 TRIM65 PLIN3 GAK PARD3 GSN VASN USP5 FAHD1 TRIM56 HSP90AB1 CLU VIM EMC3 C4BPA UBE4A TPI1 NME2 RTN2 TREML1 NNT NIT2 CCT6A PSMA7 EIF3G RGS6 RPLP1 EXOC8 ROCK1 NDUFA10 GGH CAPN1 GYG1 OGT ETF1 PFN1 SLC3A2 PMPCA DBN1 LYVE1 DNAJB11 PSMC2 ZFAND1 ALG11 OGDH P4HB COXFA4 SLC27A2 PDCD6IP TOMM20 G6PD BLVRB TACC1 DHRS7B SCCPDH GATM C9 SERPINB1 PTBP1 CHMP6 RAB21 PPP3R1 PEA15 PSAP UBE2O MON2 PIK3CG VCAM1 RTN4 CLTA PSMA4 MTSS1 APOC3 EXOC2 PSMD6 TTC7B SCAMP2 SNAPIN FRMD8 NDUFV2 HPRT1 AKAP19 STEAP3 TRIM25 RAD23B HSD17B4 SULT1A1 ATP5MF FGD3 UQCC4 ACAT2 FAM177A1 WARS1 EIF2S2 CZIB LPA MTDH ARMCX3 RAB5C ITM2B SLC25A12 GLIPR2 FCGR2A ETFB CRELD1 SARS2 TMEM87B DUSP22 PCMT1 SPNS1 EFR3A UBR4 NSFL1C PDGFB CFB ARHGAP6 ARHGAP18 FKBP2 CLIP2 ACADM ACAT1 CANX TTYH3 ATP2A2 ORMDL3 TOR1AIP2 RAB13 HEBP2 EGF HPS4 PROCR TEX264 TSPAN14 ST13 APOL1 RAB37 SERPINB9 YIF1B NDUFA2 VWF CCNY PLXNB3 SSH1 ARPC1A GALNT2 PTGS1 PDLIM1 C8G GSPT1 AHCY GNG10 F12 HSPA9 SLC2A1 TMEM33 HEXB CALCOCO1 ATP6V0D1 MPI TRIM58 PRUNE1 DIPK2A PDHB ACOT7 UACA CPT2 MVP PSME2 SLC35A4 SERPINA4 GSTP1 COPB2 DUSP3 CALML5 GTF2IRD2 RPN2 TNPO1 SNX1 CHP1 ASCC2 VPS26B BCKDK ADAMDEC1 RABGAP1 ANTXR2 PAFAH1B3 ASAP2 MIGA2 SEPTIN9 LRRFIP1 PRKG1 ARHGAP15 VDAC2 CDV3 IL18 SULT6B1 SLC22A23 IARS2 SLC4A1 NDUFB4 LETM1 PDIA5 GIGYF2 OXSR1 COX4I1 EHD3 STUM TPM1 METAP2 PSMD2 GRHPR GLS HSPA8 RAE1 UQCRC2 EDF1 CAT PSMA1 EIF3H CSNK2A2 GRAP2 HLA-B UBAC1 PGK1 CCT5 ERP44 APOF DDX1 SEPTIN6 ARPC1B B2M COPS4 SEPTIN2 EBP PSMD7 TAPBP UBE2G2 BCHE PLIN1 SLC67A1 NT5C3A ELOVL1 OXCT1 GDI1 RRBP1 JAK2 PKM F11R TNFAIP8 APOC1 IGLL1 CAND1 PLA2G2A MMUT MRPL12 PIP4K2B SNX17 CORO1A RP2 SLFN14 PRKCD DCAKD PANK2 C6 CHID1 OSTF1 LPP PDLIM5 NAPG ACTBL2 GOLGA5 TFPI TSPAN32 C1orf198 REPS2 RPN1 ACTN1 ARFGAP2 VWA5A APCS ADGRG6 ITPRID2 IMMT VEGFC ACO1 THBS1 EPB41 VKORC1 SERPIND1 ALDH18A1 STXBP2 PSMD3 PRKACB SRC PANX1 KRT14 FADD BANK1 PFDN4 RIMOC1 MAP1S RAB8B PRDX6 PSMB2 SCGB3A2 COPA MINK1 HERC4 ATRN IPO5 COX20 APPL2 PLEC CRTAC1 PGP TUBA4A RAB38 TBL1XR1 KRT10 EEF1D TPM2 SLC75A1 HTRA2 ARL15 RAB11FIP3 YWHAE NCK1 PACS2 SLC6A6 UBE2F NBEAL2 KALRN SPP2 PLXNA4 STRN3 OSBP MICALL1 CPNE3 PTPRA FGB DYNC1LI2 ARHGEF1 LRRC59 NACA CD84 CFH IGFBP6 KRT33B NAPRT SLC25A3 DYNLT3 HDAC6 MYO1C CDC42SE2 INAFM2 RAB35 PLG FN1 CNDP2 ASPN DARS2 MPDU1 TMEM9B CYB5R3 CTSA UBE2L3 RTRAF MT-ATP6 BAG5 HIBADH LRCH1 MSN LNPEP APEH COX6B1 SZRD1 RHOG ENO1 C1orf56 PGM1 CAPZA2 PRTFDC1 CLEC11A TPM3 CPOX FNTB COPS7A YWHAB PGRMC1 SLC25A10 VAMP7 ADIPOQ MINPP1 SLC25A13 EPB41L3 GSK3B ITGA2B ATP5MK FLNA MRPL24 SPARC C8B NDUFA9 UBA5 SLC25A20 ACAA1 VAPB SERPINH1 ARPC2 CKAP5 ORM1 PYGB S100A8 CCL14 MMP24OS LAMTOR2 RAP1B TUT7 CFP CD99L2 MANF NIPSNAP3A EPDR1 PHAF1 EXOC6B PPP6R1 JCAD TMT1A SEC13 RAP2B LRRC8A TMEM212 UBL4A TF CHAD ARL6IP5 BZW1 ADK MAVS ABHD14B ACVR1 GNAZ MTCH2 ASAH1 MPRIP RPIA TCP1 PPP1R14A AGAP2 PSMD11 YKT6 MFN2 PRKAG1 ATP6V1H TMED10 ARHGEF7 XK NUDC ICAM2 ERLEC1 STXBP3 APPL1 AFTPH DYNLL2 FAM234A SCP2 IQGAP2 VPS25 DOK3 MYL6 ATG3 STK10 NRAS LUM RAB4B MAPKAPK2 RSU1 C4BPB GPX4 KIAA2013 POTEJ CYTH2 VPS4A AUP1 DYNC1LI1 TIMM10 GALK1 RASGRP2 CNPY3 DSP SCFD1 HK1 CCDC47 USO1 CALR SHBG TMEM109 IPO7 RABEP1 MDH1 ARL1 ZW10 PROZ CFI ITPA H1-2 MT-CO1 PAFAH1B1 DDAH2 FYB1 LNPK HPSE SRPRB PPP2CA BLMH GUSB KRT6C DDX6 GAPDH RENBP DAPP1 EIF3A CP PITHD1 TBK1 LRCH4 AIMP1 ITIH4 SAV1 EPHX2 C1QB ITGA6 SLC25A15 LTA4H ARHGEF6 SDHAF4 DCTN1 C5 TAOK1 TRAFD1 ARF6 MAPK14 SERPINA3 PRNP PGRMC2 RICTOR DCAF7 ALAD ADSL RAPGEF2 STAT3 TMED2 LARS1 NRBF2 PRPS1 LRPPRC MICALL2 PCCA PSMD9 EMC1 GDI2 LCAT SEC24C COPB1 PFDN5 RBP4 BAX STX18 UBA7 MICU2 RAB6D CD44 GLO1 PSMD10 NDUFS3 ATL1 BZW2 CSNK2B CD47 EIF3I TKT F7 SMDT1 DPYSL2 YWHAH DOLPP1 PIN1 MMP16 RAC1 SCAMP1 TPD52 ACSL1 ANKRD28 PSMA2 VKORC1L1 UQCRB GMPR TSG101 CPB2 APOA5 AGPS USP7 MCCC2 ARHGAP32 GOSR2 COPS3 FGFBP2 DPM1 ALB PTRHD1 MYH10 APOO TSPAN15 CD2AP ESYT1 CLEC1B AK2 RDX SLC16A7 STAM2 CXCL12 PRKAR2A LOC102724971 TTC9C GNB5 TOR4A AP2M1 INPP5K PSMC3 ASAP1 ASL HS2ST1 PSMD4 TXNDC17 LAMA5 ACTG1 STX16 CNST VASP WIPF1 DLST CAB39 PDGFA PEX14 NAA10 SRGN KPNA1 ECM1 PAXX CCDC88A HADHB CD36 WDR11 UCHL3 LRRC40 HDHD3 ALDH7A1 MOB4 JPT2 GRK6 MYO18A ATP6V1F EIF2B1 KRT9 EXOC4 PDIA6 PPP2R5A ARPP19 TJP2 PPP1CC SMS USP47 NDUFS7 NAP1L4 CCT4 RPLP2 ATP6V1B2 CHMP3 VBP1 CDC37 RCHY1 APOA4 HBD FAHD2A EIF3C F11 FLII ERAP1 DOCK5 MPO CSF1R FN3K MOGS PPIB RFTN1 PRKAB1 EMC2 EIF5B VPS37B KRT1 TMEM263 ATP5F1A ACLY RAB10 SLC44A1 UQCRC1 STRIP2 RAB6B LCMT1 GP1BA EIF2S3 ABCC4 TSPAN33 GOLGB1 LAMC1 APOA1 KARS1 LRRC57 IGFBP5 VPS35 CUTA CARD19 ADH5 INPPL1 FAM3C SPCS3 EIF2S1 ACADVL PITPNB CCT3 NDUFA11 KPNA3 MTSS2 EIF3B ENPP4 FKBP5 SEC16A STAMBP IGFBP2 TIMM13 PF4 MAP2K4 SEPTIN7 KRT2 PTPN23 ANO10 TNIK RDH14 BTK COX5B CFD DENND3 VPS13C ISOC2 AKAP9 WNK1 UBE2K MAP4K4 PLEK INPP5B MARK2 HINT2 NPEPPS PITPNM2 NPTN TBC1D13 EML2 FETUB PTK2 PSMD1 KPNB1 LGALSL PSMA5 CPN2 NEXN KRT16 SYPL1 TGFB1I1 SPON1 VPS16 SDHA TUBGCP3 PLXDC2 HDLBP RAB11A SIRT5 C8A OSBPL8 SEPTIN11 PTTG1IP HLA-E FRYL TSPAN9 JMY USP15 RPSA TGFBI PDCD6 USE1 RHBDD1 FGG PDIA3 SEPTIN5 PREB TNS1 ANGPTL3 TPP1 GSTO1 VPS33B UBXN1 AP1S1 CYB561D2 CHST12 HSP90AA1 CXCL5 NHLRC2 SLC12A2 CLTB MPIG6B ARHGDIB RNF5 TECPR1 TFG C3 BCAP29 C8orf82 CDH5 SLC38A12 ADD3 GET3 C17orf75 EIF2B4 DBNL PCBP3 IVD YWHAG NUCB1 CNP PRKACA SPTAN1 TPP2 MPST ADCY6 VAMP3 ITPKB PLEKHO2 ST6GAL1 IHH PGD GIPC3 GC KANK2 CLEC3B NARS1 ITIH1 OXR1 PPP3CA SEC31A PCSK9 DSC3 SUCNR1 HADH FNBP1L FKBP8 APOH UGGT1 GNB4 GANAB F5 A2M TESC STX7 DPY19L1 EPN1 JUP NMNAT3 PSMA6 CISD2 VTI1B VPS18 IRAG1 NFKB1 TMX4 PPOX CLCN4 DNPEP SNAP23 BROX EIF4G3 ABHD12 NDUFS1 EXOC6 PSMB4 STOM SNAP29 NRGN DCD UBE2J1 SYNCRIP MYO5A PDIA4 XPO7 DOCK10 JAK3 ARPC5L VCP ARF5 AGK CIRBP PF4V1 MAGED2 ATG5 PARVB RARRES2 PSMB1 ATP5F1B SHMT2 NSF PSMB9 PFDN2 BIN2 LILRA1 TMEM14C CERS2 RAB5A SNX2 EEIG2 CDIPT STX8 GCLM EMILIN1 LYPLA1 FES MAP4 TYMP HTATIP2 HUWE1 RO60 DCK PNPLA6 F9 SPTB KRTDAP NDUFB10 LY6G6F PRKCSH COPS8 MECR EIF3K ZMPSTE24 CDK5RAP3 SNX9 CORO1C TMEM40 FAM174A HIGD1A C6orf47 CARS2 ADAMTS13 COPE INPP5D NDUFA1 TAPT1 GART PPP1R11 SGTA PDHX CD5L GUCY1A1 BPNT2 KPRP AARS1 GNA13 AP2A1 RAB5B ABRACL MYCT1 FHL1 APOC2 WDR7 TBC1D15 AP2B1 GNAS CLN6 GTPBP1 AK1 LPCAT3 BIRC6 AP3S1 PLA2G7 C1QBP PTMS SLC25A5 EXOC1 CRLF3 MYO9B ANG RNF31 PPP1CB VPS29 TRAPPC8 RABAC1 SERPINF1 MAPRE2 PFAS KLKB1 TFRC NCKIPSD CTPS2 SLC25A1 OTUD6B EEF2 VIT ACADS SSBP1 LHFPL2 SOD2 CLIP1 IDH2 TMEM106B LDLR MACF1 TXN2 LIMD1 FLNB ELOVL7 UBA1 UBASH3B ANO6 FHL2 TMEM63B NUTF2 MGP CYRIB KIF13B SPAST PTPN11 MICAL1 NIT1 CNOT1 PRKAA1 PYGL IST1 SMIM7 SELENOT UBQLN1 F8A1 CAMK2D TRIP4 ATG7 TMOD3 PRG4 ERGIC1 OGFR TARS1 EHHADH PDK3 RAB11B DCTN2 BCL2L13 STIM1 LTBP1 MADD BCAS3 CCDC40 MAP4K5 CD109 RNASE1 QSOX1 RUNDC3A STXBP1 PIGR COX6C SACM1L CD93 MOB2 TMCC2 VDAC3 DIS3L2 ABHD11 SH3GLB1 GAPVD1 RANBP1 BORCS6 HLA-C CTDSPL MYH9 GSAP SCGB3A1 PFDN6 COL1A1 LCP2 ITSN2 ODR4 SLC44A2 SH3BGRL2 ATP2C1 ARL6IP1 FUCA2 AIMP2 PTK2B IDH1 DLAT TST RAB3GAP1 COTL1 TSLIG3A GCN1 MFSD1 CFHR2 EPS15 LASP1 TRPV2 AHCYL2 PLCB3 CCDC126 H4C1 MASP1 TTR ARHGAP17 GEMIN2 STX6 GOSR1 CEP170 SLC9A9 GP9 NCLN GPS1 SAMD9 S100A6 RTN1 CPT1A BASP1 RASA1 SPCS2 GPSM3 TTC5 SEC23IP ERP29 ARHGDIA NDUFB1 PDHA1 SSR3 APOC4 RILP RAD23A IKBKG GMFG CD63 ATP5PB DTD1 NEK7 HP IGFALS NDUFA6 CALHM5 PDAP1 SERPING1 BNC2 DOCK8 SUGT1 MTAP TRAF6 NID2 EIF6 UFD1 RWDD1 ABTB3 GLUD1 FHIP2A UBE2H TPST2 SH3BGRL3 PCBP2 TOMM34 TBC1D9B NUCB2 MPL ATP5F1D CAPZB DYNC1H1 SERPINE2 EIF3M FIBP FAM120A CCS MYADM TMEM128 PARP9 TRPC6 IGFBP7 RAB4A NECAP2 ITGB5 C1RL TAP1 COASY DSTN FYN PRPSAP2 ATP6V0C PCOLCE GRIPAP1 NHERF1 LMNA SDF2L1 CD9 NDUFB9 AK3 SERPINA6 TPM4 TPT1 TOLLIP RETREG3 CD68 RER1 SQOR DGKG CASP4 PPP3CB BCAT2 EPS15L1 YWHAQ RAB2A UQCR10 ENSA OLA1 TIMP3 UBA3 TXNL1 PRPS2 CCT2 VPS33A SIRT2 PPID TMX1 HM13 SCYL2 DHCR7 TMEM163 TUBA1A TOM1L2 CTTN CLPP IGF2 APOB DSC1 NAP1L1 TIGD7 RAB2B COA3 TMSB10 STRAP GCA IGFBP4 EDC4 CEP131 TGOLN2 TTC1 PRDX2 NEK9 SPRYD4 EEF1E1 TTC27 SYTL4 UBE2I INPP4B IARS1 ACTR3 GNB1 PRRC1 VPS50 HGS ECPAS PEBP1 ESAM FAM162A GOT2 PRKCA DGLUCY UGP2 ARMC6 ECHS1 SNTB1 RNF214 NDUFS4 DENND4A ANXA1 EMC7 CPNE1 KCMF1 SERINC3 SOD3 OCIAD1 TNPO3 DCTN4 SSH3 FDPS HPR AP2A2 PAIP1 PRDX1 LST1 WBP2 EIF3L VMA21 NBAS DBT UNC13D CC2D1A PTPN6 ITGB3 C7 PDXDC1 ABRAXAS2 COL6A1 MASP2 SERPINA1 SLK PROS1 BCAP31 GPD2 BCL2L1 ARHGEF2 COPS6 EXOC7 TDRP LMAN2 STX12 CYB5A CRP SNX6 ALDH4A1 ITIH2 PLTP GGPS1 IKBIP APMAP PTPA YIPF6 CD40LG CARS1 PSMC5 PTPN12 NPLOC4 HOOK3 ATP6V1G1 CRYL1 TM6SF1 KGD4 PAPSS2 RILPL2 F2RL3 ATP6V1A SERPINC1 EIF2B2 YBX1 MESD TAP2 FARSA EEF1G PDK1 EFEMP1 BTD BDH1 FCGBP TMEM222 ABHD16A EEA1 PPP2CB TRAPPC3 TSC22D4 FCER1G DCTN6 PRMT5 KIF5B UQCRH ANXA5 CHST11 UROD RAC2 SAA4 ARPC4 TXNRD1 IZUMO2 DMAC2L NGLY1 CNN2 AHSA1 SIKE1 SUSD3 PRKAR1A NME1 MAP4K2 FBLN1 SELENOP MMS19 PCYOX1L SELP KRT17 QTMAN ME2 TM9SF4 IGFBP3 ABHD10 APOA2 ALOX12 DCP1A IDH3A MGST2 HRG TUBGCP2 GP6 CNDP1 SLC38A10 WASF2 FIS1 SURF4 RTCB PPP6C ERMP1 AFM CRAT PPM1F TC2N HINT1 SRI RUFY1 HADHA HACD4 TM9SF2 WIPI1 JAM3 DOCK7 LZTR1 COX7A2L ABLIM3 ZC3HAV1 SLC37A1 SAA2 CLTC NLRX1 HSPA4 ALDOC APOM AHSG XPO1 CISD1 LIMA1
